Source: Rummagene, which extracts columns of genes from supplementary tables. Genes are given as human symbols even where the study used another organism, and not in the table's order.

Genes (8): EIF2AK2, HAMP, IFIT1, IRF1, IRF3, IRF7, OAS1, VAPA
Column: ijms-21-05516.nxml--Gene
Caption: normalized to that of β-actin. The forward and reverse primer sequences are listed in **Table 1**  List of primer couples generated for qRT-PCRHCVreverseb-actinhepcidinIFN-aOAS1IFIT1IRF1IRF3IRF7PKRhVAP-33Hepcidin_locus

Paper: PMC7432483
